Paper: PMC8468656
Gene lists read by software from the paper's tables and supplementary files (Rummagene). Names were converted to human gene symbols, whatever the organism studied; row order is not kept.

Column: pharmaceutics-13-01325.nxml--Unnamed_0
Caption: of quantitative bias when a similar methodology is used for samples from both tissues (**Table 1**)  Intestinal and hepatic UGT protein abundance and mRNA expression 1UGT1A1UGT1A3UGT1A4UGT1A5UGT1A6UGT1A7 3UGT1A8 3UGT1A9UGT1A10 3UGT2B7UGT2B15UGT2B17SourceSample type
Genes (12): UGT1A7, UGT2B17, UGT1A6, UGT1A9, UGT1A3, UGT1A5, UGT1A10, UGT2B15, UGT2B7, UGT1A1, UGT1A4, UGT1A8
